Paper: PMC11748578 (part 3 of 4)
Source: Rummagene, which extracts columns of genes from supplementary tables. Genes are given as human symbols even where the study used another organism, and not in the table's order.

Column: 13148_2025_1812_MOESM2_ESM.xlsx-STable6-Supplementary_Table_6_Genes_uniquely_upregulated_in_21_oxygen_following_AZA
Genes (1206): CALN1, FAM194C, ANXA8L1, RAP1GAP, CRELD2, TRIM72, GPT, HLA-DMA, KCNQ3, AGT, CCDC78, BDH1, SIGLEC11, NQO1, CDC42EP4, LRRK2, TNR, PTPRH, MMP9, SLC2A4, ZNF205, TST, GBA1, PTGER2, SLC4A11, TIGD7, PAGE2, COL24A1, CFAP99, VWA5A, CHI3L1, TYMS, ADAM11, LRRC26, LAMB2, TMEM273, GPR34, TUBA1B, SLC22A4, ADAMTS20, ARPC5, SVOP, PRKAR2B, SV2A, IL17RE, DDR1, OPTN, SLC52A1, LPAR6, TPST1, IFI30, SLC24A4, CD74, UBB, SPTBN2, JAML, TFRC, KLF5, BCL6B, MT1M, LXN, B3GLCT, MAP3K7CL, CLC, FRMD3, SPDYC, CFH, MAP1LC3A, NR5A1, F13A1, RNASE6, CD40, GRK5, LILRA6, PRR19, ADAMTS15, GPR82, DMRT2, SHISA8, TBX1, LPCAT2, PRCP, SUSD2, ANXA8, LYPD8, COL4A2, TRIM36, RPL3L, PADI2, GABBR1, MOSPD3, LTC4S, ST6GALNAC2, DNAJC5B, TRIM71, MICALL2, PLXNB1, IZUMO4, FCAR, HYAL1, CLDN23, SAMHD1, GPC1, ROMO1, TMC4, LRRC18, TMOD1, GRIN1, CCRL2, SLC12A7, GCGR, MEI1, CLSPN, RASGRP3, OLFML2A, ZNF404, ACY3, NME3, NIBAN3, MYBPHL, GM2A, FUCA1, C1QA, SBK1, FAM135B, SH2D5, PRADC1, NLRP1, CD244, CAMSAP3, PARD6G, ATAD3C, SUSD1, CPVL, GPR20, LRIG1, GPER1, NEDD4L, RHOV, FAM151B, TUBB2A, ANKRD22, TP53I3, IL32, F2, DNASE1L1, LDLRAD2, TXK, PLXNA2, MOV10L1, FCER1A, HCST, S100A3, RASL10A, NEO1, SPR, PTGDR2, UNG, SLC44A2, HPD, HSPA1B, ENHO, ELL2, GPR146, DOCK9, GATA1, ISOC2, MVP, VWA1, ITGA4, TSEN34, HAL, RILP, SHANK3, LGALS2, NFAM1, APOE, CLTCL1, EPAS1, DMD, BPI, COL11A1, CPSF4L, FCGR3B, VAMP5, TSPAN14, TUBA1C, LTBP3, DENND10, TDRD7, CEP295NL, TGM2, FDXR, CFAP119, UPK3A, CRACR2B, COX7B2, NEFH, CALHM2, VAT1, HEXB, LAPTM5, GPD2, VIT, COL1A1, MTUS2, NPW, ABTB2, LRTM2, DNAH8, WFIKKN2, G6PD, MS4A4A, VIPR1, TELO2, ADAM28, CD52, VN1R1, CTSZ, CPD, SNPH, GHRL, CD248, DNAJA1, LAMA5, SEMA3D, NTNG2, SIRPD, AMPD3, PLTP, ARTN, CD4, NT5DC4, PASK, CMKLR1, LPAR5, SYNPO2L, FBXL16, ISYNA1, MAGEB1, RAB39A, ZNF350, ANXA4, CD36, ACTA2, MYO7B, NR1I2, TUBB4B, CEACAM4, GRIN3B, ADAMTS1, VAMP8, NXT2, BCL6, FGL2, TRIM47, STAC, OGDHL, STAP2, HSPA1A, ARHGEF10L, BAIAP2L1, LPIN3, SLC51A, WNT5B, MAN1A1, REDIC1, TMEM54, PIR, PADI4, CORO1B, SLC12A2, SIGLEC14, LHX2, NDRG2, IQSEC2, FKBP1B, SMIM10L2A, PGF, CAPN12, SELENOW, MYBPC3, AGRP, PRDM6, CD200R1, LIMD2, TM4SF19, HLA-DPB1, LOC400499, SYNGR3, KCNN1, ACP5, PFN2, CFD, SCHIP1, PTGR1, TMTC2, LGALS9, KIF21A, PLCD1, MYH14, KCNK9, TYROBP, ATP5MC1, FPR2, CTSA, C8G, TIFAB, PTGIS, SCN2A, C12orf56, TLDC2, ANPEP, FBP1, S100B, ADAMTS18, REEP2, ALDH4A1, GRIN2C, MATN2, MPZL2, PLIN2, GNE, AOAH, FOXD2, NWD1, MISP3, DNAJB5, SIRPB2, EPHB2, ZDHHC23, SORL1, ARVCF, NAA80, CDK15, NRP1, AHNAK2, DSC2, MAGI3, PLPP7, MT2A, C8orf88, SLC30A3, HSPA5, GNLY, WDR90, MYDGF, HHIPL1, PLIN3, KLF12, QRFP, COL4A1, SEZ6L, EPS8L2, TRIM45, ARSA, MAP6D1, ZNF585A, CTCFL, COX6B1, UAP1L1, CD6, TIRAP, MSRB3, PHTF1, MPZL1, PLXND1, TONSL, MAP4K1, CCNE1, HSD3B7, AEBP1, ENTPD2, ANO7, SLC27A3, MAOA, FANCA, GBP5, TSPOAP1, COX6B2, HLA-DRA, ALOX5, MYL9, BST2, INKA2, FPR1, PAOX, BSG, PALD1, PHLDB1, RGS18, ITGA6, CD177, MT1X, DRC9, CIMAP1B, HYAL2, ALCAM, HLA-DOA, ODAD1, NPTXR, ITGB4, ANGPT4, CCDC152, GRIP1, CD68, KCNH3, CMTM7, SSC5D, MT1E, CES1, TUBB, MZB1, ANGPTL6, PRKCA, C2, DNAJA4, COL8A2, TSPAN13, TNNC1, ITGA2B, CTSO, SYN1, CA6, B4GALNT3, SERPINB2, CAVIN1, LYZ, MCM4, SEMA4G, SLC4A3, GP1BB, HHLA2, SLC5A5, PRG3, RGL4, AGPAT4, ANXA2, MAP3K6, TRANK1, SLC2A6, PAX8, DDX43, NATD1, RHOH, RHBDL1, MELTF, LOXL4, TTC24, SMIM1, IGFLR1, CYFIP2, DAPP1, SPINT2, AQP8, PLIN5, RAMP1, CHRM4, OLFM2, SCN4B, TLR8, STRA8, NAIP, PODXL2, LRRC43, CKB, TRIM22, MYCL, EPB41L2, LYSMD1, CCR7, CPED1, TTC39A, NRBP2, GALNT12, GLIPR1, PTPN14, UROC1, RAB38, GNS, GRN, MS4A4E, HSPB7, KLHL4, FOLR1, TREM1, TMIGD3, HS6ST1, OVGP1, TRIM14, GP1BA, CARMIL2, MYORG, PCOLCE2, FBN1, HSPH1, TIMP2, PRSS21, STAR, ADAP2, HSPA6, STON1-GTF2A1L, HPSE, ADAM8, TBC1D10C, CD5, PRDX4, SHISA7, DLEU7, MAP3K9, PRSS36, EGFL7, MAGEA3, HSPA1L, SORCS2, SRC, SUOX, MS4A3, TMT1B, SV2B, TUBB4A, EBF3, FGD2, MARCHF2, ECI2, DAZL, SLC22A1, SLC25A5, PDE9A, TSPAN4, FIBCD1, CARMIL1, F2R, ENTPD7, MSLN, DHRS11, CSMD1, THEMIS2, CHST15, CXCL16, MAGEA1, RAB32, RAB11FIP5, PVRIG, PKP3, POU4F1, SNX9, LILRA5, TPBG, ALPK3, TNFRSF10C, OXCT2, MANF, ATL1, SLC35E4, PHOSPHO1, B3GALT4, KCTD12, ZNF439, SPATA21, PDIA3, OSR2, HDC, APOC2, FAM9C, MS4A6A, ASMT, LYNX1, PAGE5, TRHDE, MAGEA4, MTURN, ACVRL1, SLC1A7, TRIM54, PIK3R5, CNPY4, CCNYL1, MAP7, LBH, FEN1, MEIS3, DOK7, CCDC167, PGAM1, NT5DC2, REPS2, LTK, KCP, CPT1C, HLA-DRB1, TNNI2, PSAP, HSPB6, SERINC2, EXOC3L4, TMEM74B, FUZ, ARHGAP22, SEMA3F, ADM, CLDN5, XPNPEP2, FGFR3, SPINK2, B4GALT6, MLF1, QPCT, ZBTB16, IL7R, CD84, PTPRU, ST3GAL6, PPIB, NAGA, DQX1, LONRF2, CFAP251, SDC1, NT5DC3, GAPT, TBC1D10A, ADTRP, CCDC73, TGM3, TMEM52, CYB561A3, ACSM3, VCP, CD9, ZBTB42, SMAD1, KHDC1, CTSF, FAXDC2, PILRA, LGR4, WWC3, SERPINI1, MMRN2, FAM222A, C3orf70, TTN, SRL, NEU1, GPR153, HLA-DRB5, NANOS1, GARIN1A, SLC29A1, GAGE2A, GPAT2, LRRC75A, CLEC2L, MOK, MAPK15, PCP4L1, TDRD12, DOCK4, MT1F, COL7A1, GNPTAB, KIR3DL1, APOBEC3H, FAM81A, SLC4A8, PYCR3, KHDRBS3, HSPA8, CSPG5, GPR158, PPIC, LILRB3, TUBG1, SESN3, SHOC1, ERVFRD-1, DPEP3, AQP3, FABP3, SNRNP25, TMEM132A, MNX1, MSRB1, FCER1G, BCL9, MARCKSL1, NMB, MPV17L2, TTBK1, S100A8, RNASE1, IL9R, CETN2, MMP25, GAD1, MARCO, PAQR8, MUC1, APOL1, CST3, IGSF6, PTH2R, SLC26A9, TAMALIN, EPPK1, TMEM176A, FAM114A1, NLRC4, ELN, GSTP1, BAIAP3, STON1, CAPN11, IL17RC, TAS1R1, IL10RA, TENT5A, KIF13A, MTUS1, CHST13, SHROOM1, ARRDC5, CASS4, CDH15, EMP1, P2RY2, ADA2, ZNF221, B3GNT7, MRPS12, NCF1, BEGAIN, SCG2, CTXN1, DCDC1, CA2, TMEM191B, SLAMF6, SLC9A7, FOXH1, C19orf38, PTX3, RASL11A, TCF15, CYP27A1, IGF1, BICDL1, PAGE2B, PFKFB2, THOC3, GLDN, C3, GGT5, LILRB2, HYI, MTSS2, TFEC, MAP4K2, SEPTIN1, SCUBE1, RIPOR2, SMIM22, MARCHF1, PLB1, CHST7, KRT8, SLC1A3, TMEM176B, TMPRSS9, SMPDL3B, SAGE1, SDF2L1, RHO, SEC14L5, SNCG, LRTM3, PLIN4, TCIRG1, NPC2, SEZ6L2, RUFY4, PTPRK, FAM171B, IL1B, PITX1, MEIOB, SLC25A35, DMTN, CAT, CSF1R, SYT7, LOC122539214, CYBRD1, ANK1, ATP7B, TMEM130, C11orf52, NCF2, LTB, FCHO2, TUBA3D, SDS, CASKIN2, TGFA, CACNA1E, KIR3DL2, CILP2, FBXW10B, SERPINB10, HSD11B1, SCD5, PRF1, MTCL1, ARAP3, ESRP2, CTSD, GPAT3, TMSB10, RAB3A, SPATA33, CXCR3, ABCD2, PLK2, ERV3-1, KIR2DL4, RENBP, MAP2K3, PGBD5, NAV3, ROGDI, LRRC25, LRRC36, GPR183, MAGED1, SLC23A1, MGLL, OASL, JAG2, TGFBI, MCEMP1, ZBTB47, MAEL, KCNK17, SALL2, DDO, TUBA4A, MYO5C, ANO10, CD2AP, LMTK3, DLL4, ZNF132, DLGAP3, TMEM263, DOK3, TANC1, MT1G, GPRIN1, SERPINA1, ZNF222, ZNF253, KLHDC8B, HCN2, PARD6A, E2F7, MYO1D, SCN7A, OLIG1, TMED9, ADAMTS4, PLAC8, CADM4, ANO9, HSD11B1L, POLR2L, SEMA6B, ALOX15, CHRNA6, KRT17, CLMN, ANXA5, JPH1, SYNE2, MCUB, SOX18, ADAMDEC1, ZAP70, CD180, LRG1, TMEM92, SIT1, PMP22, UHRF1, SCGB3A1, PRSS16, TIMP1, P4HB, TRIM16, CLEC17A, TMEM200A, GMPR, HLA-DQB1, IL22RA2, MEGF6, TBX6, CLEC12A, TDRD1, TBC1D9, LDHD, ILDR2, PNLDC1, COTL1, LPCAT1, BIK, FRMD4A, P2RY6, GTF2A1L, SLAMF7, CD163L1, ASRGL1, SIGLEC10, SGSH, PTX4, TCN2, FCGRT, PTPRF, YBX2, TDRD9, ACE, CKM, VSTM2L, RELL1, NEIL1, FBXO2, HSPE1, PROC, KCNK13, ETV2, WNT11, MYEOV, ART3, GCA, TCF23, LRRC3B, SOHLH1, SIPA1, WHRN, HLA-DPA1, SEC16B, SLC22A31, PINK1, KIAA0040, MGAT4A, RHOXF2B, ABCC1, KREMEN2, TRIO, BTBD19, COCH, ASGR2, KIT, BRSK1, BCAR1, CDK14, KDF1, PDZK1IP1, CEP170B, CCNE2, CIITA, AZIN2, PHETA1, RNPEP, TIAM1, GLA, ITIH1, RNF175, PCDHB2, ELANE, ERBB3, PDK3, VKORC1, PYGM, RASGEF1A, TMEM150B, GALR2, TNFRSF8, ATP5ME, TCF7, FOXA1, S100A6, PLEKHA7, S100A1, CD19, TP53INP2, ABAT, HLA-DQA1, PAQR5, RECQL4, CALHM1, MYO7A, HLA-DMB, NECTIN4, FGR, CROT, RIBC2, IL23R, ZNF550, UNC5CL, DENND2C, GGT6, NR2F2, NUDT1, CDC42BPG, CRIP3, PNOC, GLMP, CEMIP2, FCGR2B, FAM110B, GPR141, ASPHD1, PDIA4, KCNH4, TWIST1, DAGLA, GSN, DIP2C, PODXL, RHBDL3, HOXC10, LSP1, MMP19, SIGLEC7, MAN2B1, ERP27, PROCR, ID3, PRKAG3, HSPA4L, CCL2, CYBB, PDGFRB, CSTB, CD101, PDE4DIP, NECTIN1, SH2D4A, DNM3, ADGRE3, SOX13, FYB1, GTF3C5, C10orf105, CTF1, CALB2, DUSP9, NRP2, NHSL3, PIK3R6, FZD4, MPO, RNASE3, PECAM1, PRDX1, SLC22A23, PLAAT3, POLD1, APOBEC2, MCAM, ABCA5, CLU, SH2D3A, GPR68, AOC1, ENAH, QSOX1, VCAN, ACP3, PLD2, CYTIP, PHLDA2, GFI1B, SRGN, PTAFR, STS, OSBPL5, AK1, KCNH7, ELOVL3, CYP11A1, LGALS3BP, KIRREL3, MYH10, CORO6, ALDH1A3, DCANP1, PIK3R2, OAT, AMDHD2, CCR5, ADAMTS7, TKTL1, FCN1, SLC2A14, GCH1, SLC26A11, ABTB3, HORMAD1, ANKRD65, PPM1J, NKX6-3, SPOCK3, ITGA9, GAS2L1, ABCA6, BLK, CYGB, ERCC6L, SERHL2, BMP8B, CETP, ATP1B1, MIMS2, FLNC, CEBPE, MUC4, SIX2, SLAMF8, FAM184B, LRP1, TYMP, RTN2, TRIP13, CNFN, KIF17, NYNRIN, TMEM86A, TTC7B, FOXC1, COL14A1, ARHGAP10, CORO2A, AZU1, TEKT2, BDNF, CTAG2, FAM124A, TENT5C, LCK, HSP90B1, SFN, ACSBG1, ATP6V0D1, LIPE, RCN3, BST1, PPP1R1B, ZNF738, GPX7, PIWIL4, LGALS3, CTNND1, STON2, AP1S3, CRAT, DENND2D, CCR10, CRIM1, DCBLD2, SP140, SULF2, SLC11A1, ARHGAP31, SMPD3, HSPG2, NT5E, CD59, DDX53, MNDA, S100A9, QPRT, KLHL17, TRPM5, CUEDC1, TMPRSS11F, TASL, CD3E, MGAT3, CES4A, ERVH48-1, CD82, LPXN, CDH23, ENTPD1, CACNA2D3, WNT7B, CASK, CAPN5, RALGPS2, HMOX1, FKBP4, MYL6, CAMKV, MANSC1, PIGR

Column: 13148_2025_1812_MOESM2_ESM.xlsx-STable6-Unnamed_1
Genes (1209): F2, C11orf52, FGFR3, FAM194C, CLSPN, IGSF6, ACSM3, SEC16B, GMPR, SUSD1, DCBLD2, ENHO, RHO, PRADC1, ECI2, MZB1, PHLDA2, DENND2D, ADAMTS1, HAL, PLTP, OLIG1, LTB, MCUB, ECSCR, RASGRP3, RAB3A, PGF, LONRF2, MS4A4E, SERPINA1, ABTB3, MCEMP1, TENT5C, PIK3R2, PRDM6, MYL9, MPV17L2, IL10RA, RALGPS2, SOX18, PTGER2, DNAJB5, SLC12A7, TIRAP, SMPDL3B, ARSA, PADI4, EXOC3L4, FOXH1, TRIM16, NR1I2, MYEOV, KCTD12, PGBD5, NECTIN1, DDR1, C8G, BMP8B, TUBA1C, PRKAG3, OSBPL5, TRPM5, NWD1, TRIP13, UNG, MAP3K7CL, CORO6, ALCAM, CLMN, GRIN1, CD5, MAP3K6, ZNF205, CD82, KIAA0040, CUEDC1, GPR183, SUOX, B3GLCT, HLA-DRB5, LTBP3, NHSL3, NCAPH2, PPM1J, IQSEC2, NANOS1, EPB41L2, FCHO2, MARCHF1, PLXNB1, MMP9, CD163L1, COL4A1, ZNF222, SIGLEC14, ANXA5, CAPN5, CORO1B, ELANE, GGT6, S100A1, TLR8, ENTPD7, FPR2, SCG2, ZNF132, PALD1, S100B, FAM81A, ID3, PPIC, CPED1, CSMD1, WFIKKN2, PLK2, FDXR, MOSPD3, PLPP7, SERPINB10, FAM222A, SMAD1, MT1G, RNPEP, AOAH, SMIM22, FBXW10B, VIPR1, HLA-DRA, CD59, MMRN2, CHST13, DDX53, TRIM72, ZNF117, MYL6, ADTRP, PAGE5, AMDHD2, ZNF550, TBC1D9, CAT, PSAP, P4HB, MEGF6, DHRS11, DNAJA4, NCF2, PIK3R6, PLXND1, DNAJC5B, SV2A, MAGEA4, CDC42EP4, MAGEA1, AK1, PNLDC1, SLC24A4, TNNI2, LDLRAD2, SCN2A, TIMP1, FUZ, WWC3, CLC, GPR146, TPBG, IZUMO4, TIMP2, PRDX4, ERP27, ABCC1, GPR141, SLC26A9, TLDC2, FPR1, ATP1B1, WNT5B, TONSL, F13A1, MUC1, KRT17, FCN1, CDH23, PECAM1, GBA1, PLAC8, BICDL1, LOXL4, HSPB6, PLCD1, CLTCL1, SPR, LRTM3, ATAD3C, COL14A1, RAMP1, TREM1, SLC25A5, ZDHHC23, TGFBI, MNDA, CLEC2L, TBC1D10C, GSN, NRBP2, CRIM1, TBX6, OSR2, PLIN2, STS, PTPRK, MUC4, ASPHD1, TWIST1, DLGAP3, KLHDC8B, ADAMTS18, AP1S3, XPNPEP2, KCNH3, COL4A2, TSPAN13, REDIC1, VWA1, ACSBG1, TPST1, CCR10, ATP6V0D1, EGFL7, GLA, ARVCF, ABCA6, FCER1A, TCF15, HSPA1A, CA6, MAP4K1, NPW, KDF1, TBX1, CAPN12, MYORG, KLF5, PRSS21, SAMHD1, CTNND1, PLB1, ETV2, GAPT, SLC23A1, SNRNP25, SERHL2, WDR90, SHISA8, THEMIS2, DCANP1, FGD2, MYBPHL, TDRD9, PDIA3, MTURN, GPR68, MAN1A1, CACNA1E, TMPRSS9, CD2AP, CCL2, LAMB2, S100A8, GLDN, IL17RE, S100A9, RAB39A, HLA-DPB1, QPRT, RAB11FIP5, STAR, CPSF4L, SHROOM1, CAPN11, RHOH, MT2A, TIFAB, MAGED1, TRIM47, ENTPD2, TEKT2, FAM110B, GPC1, MAP1LC3A, PRF1, FCGRT, DQX1, ADAMTS15, TMEM200A, LPAR5, KLHL4, NT5DC3, PLIN4, TSEN34, PRR19, NCF1, PAQR8, STON1, ZNF223, CLDN23, CCR7, MMP25, LMTK3, TRIM14, YBX2, LRRC25, PPP1R1B, KCNK13, BTBD19, GRIN3B, AEBP1, HYAL2, GPT, FAM114A1, MS4A3, TMPRSS11F, GTF2A1L, CAMSAP3, DENND2C, TCF23, MRPS12, HCST, LCK, CD36, EPS8L2, SIT1, DSC2, SHANK3, S100A6, PARD6G, ARHGEF10L, EMP1, FRMD3, THOC3, UBB, LRRC43, LILRA5, DDX43, GM2A, MARCKSL1, RELL1, CASS4, CD6, GGT5, WNT11, DMRT2, HPD, CHI3L1, LGALS3BP, SIGLEC11, NKX6-3, CLDN5, SEMA4G, PRCP, DLEU7, B3GALT4, HSPB7, CASK, ASMT, DUSP9, STON2, KIT, IL32, PMP22, CFD, RHBDL1, RHOV, PADI2, NBL1, ADAMDEC1, IGFLR1, LHX2, SCN7A, ACE, SLC4A8, CMKLR1, PHOSPHO1, C10orf105, CORO2A, HSPA4L, TTC24, OVGP1, SDC1, TTN, KCNK9, RIPOR2, SORL1, SH2D3A, PDK3, CTF1, TP53I3, BDH1, TP53INP2, TKTL1, BIK, TRIM36, CTAG2, CRAT, RTN2, TDRD7, TENT5A, NT5DC2, SYT7, HORMAD1, QPCT, TSPAN14, ANKRD65, ACVRL1, CETN2, CEP295NL, MYH14, SH2D4A, SPATA33, HYI, PTPRH, FAM135B, NME3, MAPK15, LRP1, SLC22A4, JAML, NQO1, PDE9A, TMEM130, FBXO2, AHNAK2, ACY3, MOK, NEIL1, ROMO1, PRSS16, MGAT4A, ALDH1A3, ANXA8, STON1-GTF2A1L, MSLN, BCL6, SCGB3A1, CD84, MARCO, TSPOAP1, MTUS1, FOXD2, LRRC75A, ANGPTL6, PFN2, DDO, TELO2, FIBCD1, RNF175, PAGE2B, FAM124A, SERINC2, TMTC2, SRL, HSD11B1L, BSG, PTX3, SCD5, PITX1, CYP11A1, DPEP3, TUBB2A, TRIM54, CADM4, CARMIL2, CXCL16, PTH2R, SLC2A14, CALB2, CYP27A1, PLXNA2, POLR2L, NAV3, KIRREL3, MYO7A, FCAR, SHISA7, CFH, MAP7, CRACR2B, GALNT12, GALR2, CD177, APOBEC2, NLRP1, NYNRIN, FAM9C, ACP5, LAPTM5, TMEM263, HLA-DOA, CCNE1, PYGM, CD52, FGR, OASL, TUBA3D, CDC42BPG, GAD1, APOBEC3H, F2R, BST2, SLAMF8, ADAM11, TDRD1, CRELD2, CDK14, IL9R, PAX8, SEMA3D, BDNF, AQP8, ZBTB16, TIAM1, VKORC1, MYO1D, ARTN, MLF1, REPS2, SELENOW, LDHD, MAP4K2, C12orf56, CXCR3, SV2B, TNNC1, CYTIP, CD200R1, AMPD3, ITGA9, CEBPE, VN1R1, ERV3-1, CTSD, MTCL1, COX6B2, SIRPB2, ALOX5, CMTM7, MS4A6A, IL22RA2, LRRK2, HSPA1B, PFKFB2, PODXL, KCNQ3, ATL1, GATA1, AOC1, TUBB3, FZD4, KRT8, DNAH8, ADA2, GCA, NXT2, SLC35E4, CYFIP2, CD244, SERPINB2, LXN, TUBA1B, SIRPD, LPAR6, NAGA, ODAD1, CD74, DAPP1, ABTB2, DRC9, SLC5A5, LBH, ALDH4A1, SYN1, SCN4B, SMIM1, CEMIP2, LPIN3, TUBB, TUBB4A, AQP3, FAM171B, TMEM176B, JAG2, WNT7B, CYGB, SLC9A7, FGL2, NEU1, STAP2, SLC25A35, HEXB, HSPH1, APOE, C2, C1QA, LPCAT2, OLFM2, PRKCA, SPINK2, SLC51A, CD19, TFEC, CPVL, ERCC6L, PGAM1, HSPA6, MGAT3, SLC2A6, CIITA, ABAT, GSTP1, PRKAR2B, APOL1, CFAP99, COTL1, CTXN1, HSPA1L, MSRB1, RCN3, MELTF, CYBRD1, CD9, PHTF1, TDRD12, SPDYC, ZNF404, PLIN3, DMTN, G6PD, LGR4, C19orf38, TMC4, EBF3, KCNH7, MPZL2, MAP2K3, GPER1, COL8A2, PDIA4, SP140, FAM184B, RPL3L, SMPD3, MYH10, HSPG2, GPR34, RASL10A, B4GALT6, FANCA, TCIRG1, ADAMTS4, TMEM54, SEZ6L, TMEM191B, HSPA8, INKA2, RASGEF1A, REEP2, CHST15, SLC1A3, MAEL, SNX9, SCUBE1, TMSB10, PCDHB2, CHRNA6, ADAMTS7, PTGIS, FKBP1B, GBP5, MIMS2, TGM3, SAGE1, RUFY4, ALPK3, ADM, GP1BB, TBC1D10A, ANO9, ERVFRD-1, HYAL1, CCDC73, S1PR3, FCGR3B, MATN2, FOXC1, GLIPR1, CHST7, MYDGF, NFAM1, MNX1, NEFH, CCDC78, TCF7, OPTN, MVP, LRRC3B, ZNF738, LPCAT1, KIR3DL2, GAS2L1, KIF21A, BCL9, ZBTB47, TYMP, EPHB2, NAIP, CD4, CYB561A3, TTBK1, MT1F, GRIP1, BCL6B, HPSE, ERBB3, NIBAN3, NDRG2, JPH1, TMEM273, ITGA2B, SLC2A4, CEP170B, ARHGAP10, TRIM71, SULF2, LAMA5, LILRB2, PROC, ANXA4, ERVH48-1, ITGA4, P2RY6, NECTIN4, TRIM22, MSRB3, TRANK1, CSF1R, NR5A1, LIMD2, HDC, NPC2, IL1B, ITGA6, TUBB4B, NT5DC4, ZNF585A, SOHLH1, MCM4, FABP3, CCNE2, SHOC1, DAZL, NEO1, BST1, MT1M, SLC4A11, FBP1, MYO5C, DNASE1L1, MGLL, BCAR1, CRIP3, TRIO, HLA-DMA, ROGDI, BRSK1, SLC4A3, PHLDB1, COL11A1, ADGRE3, GPAT2, DNAJA1, COX6B1, ZNF350, ATP7B, GPX7, PTGR1, MPO, GPR158, GARIN1A, SPINT2, CST3, HHLA2, TYMS, DOK3, LIPE, LSP1, HHIPL1, CKB, HLA-DQA1, ADAMTS20, LRRC18, NLRC4, RILP, NT5E, P2RY2, LRRC26, ILDR2, ARAP3, ZNF221, TUBA4A, LYZ, PLD2, ANXA8L1, CNFN, CTSF, PIWIL4, OGDHL, CFAP119, COCH, CTSZ, PAGE2, EPAS1, ACP3, CNPY4, STRA8, ATP5ME, KCNA3, LILRA6, FBXL16, SCHIP1, CLU, ANXA2, ELN, NMB, RGS18, ALOX15, AZU1, SYNE2, TMEM176A, HSPE1, MEIOB, RHBDL3, CD3E, SGSH, SRGN, OLFML2A, CSTB, MT1X, RENBP, LRTM2, ISOC2, TAS1R1, ANKRD22, CTSA, LGALS3, DCDC1, PCOLCE2, CACNA2D3, TTC39A, EPPK1, TM4SF19, KHDRBS3, SIPA1, TRHDE, ZNF253, MAP3K9, CKM, PNOC, GAGE2A, PTPRU, MAP6D1, SH2D5, RHOXF2B, TYROBP, DOCK4, COL24A1, PVRIG, SORCS2, QRFP, SLAMF6, LTK, VSTM2L, SDF2L1, ARHGAP31, MAGEA3, ARPC5, TMEM92, GHRL, SPOCK3, LYPD8, TMT1B, MEI1, MYCL, ADAM8, KIR2DL4, CASKIN2, IL17RC, MT1E, KCP, RIBC2, SLC22A31, ABCD2, CD68, TGFA, SEMA6B, DNM3, KIF13A, MEIS3, HCN2, TANC1, MYBPC3, LRRC36, KCNK17, HSP90B1, UROC1, GNE, SSC5D, FEN1, ZNF439, SLC52A1, PHETA1, TST, NATD1, PDZK1IP1, UHRF1, ST6GALNAC2, ABCA5, LRG1, ELL2, VIT, SLC12A2, MICALL2, B3GNT7, ADAP2, MAGEB1, CPD, SIGLEC10, E2F7, CCNYL1, ADORA3, MS4A4A, CETP, TGM2, PLAAT3, RAP1GAP, KIF17, CLEC12A, GRK5, GTF3C5, GPR82, HS6ST1, GRN, ASGR2, NPTXR, ARHGAP22, DLL4, CA2, SALL2, HOXC10, FBN1, ATP5MC1, ESRP2, DMD, CSPG5, PIR, VCP, IL7R, PIK3R5, UPK3A, SLC1A7, GABBR1, LPXN, MANF, SDS, SYNPO2L, AZIN2, CARMIL1, IGF1, ENAH, AGPAT4, TMEM132A, RAB32, CCRL2, SUSD2, COX7B2, PODXL2, PLIN5, GFI1B, PCP4L1, KLF12, RNASE3, PILRA, PRG3, LYSMD1, ANK1, PTX4, ACTA2, CES4A, FUCA1, PDE4DIP, C3, MCAM, HLA-DMB, C8orf88, PRDX1, UNC5CL, SLC27A3, SNPH, SLC30A3, GNPTAB, HSD3B7, TNR, GNS, BPI, PROCR, PTPN14, RAB38, BLK, SESN3, FOXA1, MTSS2, GNLY, GPR153, SLAMF7, TXK, RASL11A, TMED9, PDGFRB, PTAFR, GP1BA, TIGD7, FYB1, RECQL4, AGRP, IQCJ-SCHIP1, GLMP, WHRN, TFRC, SLC22A1, TCN2, PAOX, MANSC1, CD180, RNASE6, HSD11B1, CCR5, ANGPT4, SEZ6L2, DOCK9, KLHL17, POLD1, S100A3, ASRGL1, IFI30, SPTBN2, GCGR, IL23R, MPZL1, PLEKHA7, ANO7, PASK, CCDC152, HMOX1, PAQR5, ITGB4, TNFRSF8, FCGR2B, NR2F2, NRP1, ZAP70, PYCR3, TMOD1, OAT, SNCG, CLEC17A, CD101, ADAM28, SLC26A11, COL1A1, TMEM52, CAVIN1, VWA5A, TRIM45, TAMALIN, HSPA5, CD40, MARCHF2, SEPTIN1, ANPEP, FLNC, NTNG2, MOV10L1, PTPRF, NUDT1, GCH1, BEGAIN, SERPINI1, CTSO, RGL4, ST3GAL6, ART3, SLC22A23, CDK15, TMEM150B, NRP2, VCAN, SBK1, PIGR, SPATA21, KREMEN2, CALHM2, FCER1G, PPIB, SLC29A1, DOK7, TNFRSF10C, LGALS9, CPT1C, GPRIN1, B4GALNT3, UAP1L1, QSOX1, PARD6A, MAOA, ZBTB42, ELOVL3, HLA-DRB1, TTC7B, SYNGR3, C3orf70, CALN1, LILRB3, SEMA3F, ANO10, SLC44A2, HLA-DPA1, SLC11A1, BAIAP2L1, DAGLA, ITIH1, FAM151B, KCNH4, DENND10, OXCT2, CAMKV, ENTPD1, VAT1, STAC, CEACAM4, SVOP, LRIG1, NEDD4L, CCDC167, MAGI3, TASL, CES1, SFN, DIP2C, CD248, FOLR1, SIGLEC7, CILP2, TMEM74B, PINK1, MMP19, GRIN2C, SEC14L5, FAXDC2, CFAP251, CROT, MYO7B, MTUS2, ISYNA1, HLA-DQB1, PRSS36, PKP3, CHRM4, KHDC1, PTGDR2, GPD2, CDH15, KCNN1, CYBB, VAMP5, MAN2B1, FRMD4A, GPR20, APOC2, VAMP8, SIX2, ARRDC5, LYNX1, SOX13, LTC4S, TSPAN4, FKBP4, COL7A1, CIMAP1B, SRC, KIR3DL1, CTCFL, AGT, BAIAP3, LGALS2, POU4F1, TMEM86A, TUBG1, RNASE1, CALHM1

Column: 13148_2025_1812_MOESM2_ESM.xlsx-STable7-Supplementary_Table_7_Genes_uniquely_upregualted_in_21_oxygen_following_DAC
Genes (794): TSLIG3A, CYP4F3, SIRPB2, FKBP2, ERG28, COPRS, CENPX, NDUFB6, GAL, TSPAN13, CD93, SNPH, LGR4, TRUB2, B3GLCT, FCN1, RAB3A, LGALS9, PIR, ZDHHC23, COX7B, CACYBP, UNC5CL, HLA-DRB5, SESN3, PDE4DIP, BST2, PTGR1, PAOX, ZBTB47, CD59, SIGLEC11, PHLDA2, ST3GAL6, EGFL7, CLEC4C, GGT5, NEDD4L, SLC4A11, IL1B, IL22RA2, SEMA3F, UBE2T, REDIC1, PASK, NT5DC2, CEBPE, ROMO1, STAC, PTAFR, THEMIS2, FASN, DNAJA1, CD300LB, COL24A1, HSPA6, RHOH, PHACTR1, NEU1, IGF1, EPHA1, ARHGDIA, MT1X, NCF2, MLF1, MPV17L2, MYL6, ENAH, AIG1, KCNK13, NAGA, RNPEP, TUBA4A, CENPM, FAM81A, CARMIL1, CLPB, DYNC2I2, RRP9, CTSF, F2R, MYBL2, KREMEN2, RECQL4, GPR183, ASRGL1, CPSF4L, UHRF1, MYORG, CPVL, NLRC4, NXT2, GBP5, ILDR2, CTSV, PDIA6, QSOX1, RNASE6, NRP1, FOXA1, MELTF, ADAM15, HSP90AA1, COTL1, VCP, ZNF683, GPRIN1, NOS3, CASS4, LIPG, COL4A1, PIERCE1, HLA-DRB1, ST8SIA6, MSRB3, PRKAR2B, IFI30, LRG1, NCF1, NXN, MYOF, CD81, GTF2A1L, LAMTOR1, AKR1C3, FUOM, PPA2, FKBP4, GSN, SLAMF6, DOCK4, ANO7, PRG3, MOSPD3, MS4A4A, P4HB, CILP, ABHD11, MRPS12, RNASE2, VKORC1, RAB39A, SKP2, DPH2, DHRS11, MYBPH, PGAM4, CSF1R, TSEN34, ASPHD1, FGD2, B4GALT5, SIVA1, TNFRSF11A, POP1, KIF21A, SLC25A1, LILRA6, BICDL1, SERINC2, KHDRBS3, MT1M, TYROBP, BMP8B, CLDN23, ALDH4A1, POLD1, LILRA5, CHI3L1, LILRB3, SOD1, RANBP1, SLPI, DHCR24, PLAC8, MGLL, ARHGDIB, SIGLEC14, MPO, GM2A, HLA-DQA2, PDE4B, ACVRL1, SAMHD1, CISD3, CHN2, HLA-DPB1, SAGE1, ALDH1B1, ERCC6L, BLK, STAR, APOBEC3A, GCDH, PTX3, SMYD3, RHEX, KCTD12, GPC1, MCM10, CLMN, LPCAT1, NFAM1, DHRS9, ENDOD1, CCR5, PGAM1, TCF7, GMPR, SIRPD, OGDH, C1QA, MAGEA3, NDUFS5, SELENOW, LRRC3B, CSPG5, MYH10, HS6ST1, PAGE2B, S100A4, FDXR, DERL3, CORO2A, ELOVL3, TPSB2, TOMM22, CD244, ANXA1, SORL1, CES1, KIAA1755, FAM222A, DCDC1, CD163L1, VAMP8, MEFV, TENT5A, TIFAB, JPH1, HHLA2, MAP3K6, PPIB, OLR1, TPBG, PHTF1, PTRH1, PRKCA, CTSZ, FOXD2, ATP5MC1, PHB1, LRWD1, TMEM86A, SRC, SPATA33, CYBRD1, ZWINT, METRN, ANXA8, PNP, PTGER2, HLA-G, EPHB2, ID1, MPZL1, CD2AP, ORC1, P2RY2, LRRC45, HSPA8, ABCA9, CCR7, INKA2, ABCA6, RPUSD1, FRMD3, PLIN3, HSD11B1, CRELD2, HLA-DMB, PYCR3, GSG1, GAPT, OSBP2, CD52, COMTD1, FAM187A, HSPE1-MOB4, ALCAM, SPINK2, SASH1, CD1D, PRR19, PLIN2, SLBP, CD69, ABCB10, PSAP, TBC1D2, CDA, TNFRSF8, FABP5, COL8A2, ATP6V0D1, MNDA, LAMA5, KIAA0040, SLC2A4, LYPD8, ZBTB42, DDT, FAM124A, C1GALT1C1, ADA2, NAA80, HSPA1B, DUSP9, CTCFL, ADGRE3, MFGE8, ECM1, SP140, MAGED1, APOBEC3H, CLC, SLC6A13, TIAM1, RALGPS2, CXCL8, CDK14, MBLAC1, WNT5B, MAP2K3, MT1E, MPZL2, CST3, DTX4, PNOC, ADISSP, GRIN2C, CYTIP, UAP1L1, GADD45GIP1, CCL23, GPR82, MAN1A1, CD84, SLC24A4, ISG20L2, ADI1, GINS2, ARPC5, SEMA3D, TMEM45A, TMEM273, ATP5MC3, TNFSF10, CAT, CIMAP1B, RAB38, STON1, NR2F2, IL23R, COX6B2, CEACAM4, CCDC167, FCER1A, LPXN, HLA-DQA1, ARHGAP10, CHRNA6, HMOX1, SQLE, TPST1, SLC35F1, TBC1D9, TBL3, MCUB, A2M, RNASEH2A, PDIA4, TMSB10, COX6B1, HYAL2, GSTP1, HSPA1A, DAPP1, LEFTY2, GPR153, CD82, NMB, SIGLEC15, ENHO, MARCO, GPD2, NDUFA1, TASL, KITLG, PMP22, TANC1, SH2D3A, OSBPL5, LPAR5, TYMP, TEKT2, CR1, TTN, MYL9, SCN4B, ANKRD22, INPP4B, KCP, HSPA5, NUDT1, ECHS1, TRIM71, IQGAP2, FAM194C, ABTB2, HPDL, TMEM106C, CD180, FGL2, IL7R, CA2, CMBL, HPSE, TFEC, FARSA, CCT3, RNF175, SIGLEC10, JAG2, CYB561A3, THBD, GYG1, ELL2, PCOLCE2, TRIP13, RASGRP3, TOMM6, RRM2, CLEC5A, CTSD, LDHA, HCST, ACO2, PIK3R2, CTSO, ALYREF, KLF5, GLO1, CCNA1, EPHB6, TDRD7, GRN, SLC22A31, SCG2, MYCL, IGFLR1, CETN2, NANOS1, MT2A, HSPD1, CTSA, OTULINL, MOK, AQP3, CMPK2, SEC13, SIPA1, HSPH1, DNAJC5B, UBL5, ISOC2, BST1, ITGA9, GBA1, TMEM74B, RNASE3, TMT1B, PWP2, GRK5, VIT, DCTPP1, CA6, PKM, SNRNP25, CYP11A1, REPS2, SLC12A7, FYB1, SLC26A11, CHRM4, EBP, MCAT, BDNF, LSP1, MAP7, PARD6G, MS4A6A, CFAP99, MT1G, UQCR10, PDK3, CALR, GDF6, ELANE, TMEM200A, CLPTM1L, PARD6A, CLUH, S100A12, MGST1, MICALL2, UNG, ASAP2, SLC2A6, LPAR6, TK1, SLC51A, STMN1, TCF19, TRIM14, TUBG1, WDR90, SRL, APOBEC3B, PODXL2, SEMA6B, HSPE1, CTSL, PRADC1, TM4SF19, GRIN1, CD74, FAM114A1, TUBB, GBGT1, HEXB, DENND2C, PRDX1, MRPL36, CUEDC1, IFI27, TSPOAP1, PIK3R6, IDI1, SLC25A5, DNAAF19, SERPINB8, GPI, OGDHL, EHD4, MS4A3, TMEM176A, BDH1, NECTIN1, LYZ, TUBA1C, BEX1, ACP3, CACNA2D3, ECE2, PRDX4, NTHL1, GPAT3, MARCHF1, SH2D4A, CXCR2, KMO, FBXW10B, GCH1, MSRB1, PROS1, HSD11B1L, PDIA3, GRWD1, TFRC, CDH15, G6PD, CD320, CFH, STON1-GTF2A1L, MANF, MCM3, SULT1A4, MED31, ITGA4, OSR2, LYNX1, S100A9, PRSS16, ACTL8, HLA-DPA1, ITGAM, PKIB, SLC35B2, GLA, NETO2, LDLRAD2, PPP2R3A, CLCN1, NUDC, CD38, PYGM, TRIM36, APOL1, MRPS7, TUBA1B, CHCHD10, KCNQ3, QRFP, BEGAIN, MAP3K9, CCNE1, OAS2, MARCKSL1, PHETA1, TCF15, LRRK2, F13A1, PIK3R5, PRTN3, COXFA4, CLSPN, RENBP, GALR2, MYO7B, LRRC20, CHST2, INSIG1, RHBDL3, PCNA, CLEC17A, TYMS, SIGLEC6, PLB1, FAM110B, TM7SF2, CDC25A, STRA8, DNAJB11, NQO1, COQ2, HRH4, SERPINB10, GCA, TTC39A, ADGRE1, CKB, SDF2L1, CTAG2, HMSD, DNAJA4, SDHA, PGBD5, PLCB4, GRIP1, KCNH4, HOXC10, GPR68, NUP37, RRM1, FTL, CALB2, SRGN, MEI1, ATP5MF, HSP90B1, SLC45A3, FCGR2B, RGS18, TUBB2A, POLR1G, NOC2L, SLC22A4, CYBB, RASL11A, S100A6, RIBC2, FEN1, FAM151B, CAMSAP2, MAN2B1, AHSA1, ABI3, HAL, KCNH7, TONSL, THOC3, TIMP2, CMTM7, TMEM130, SLC1A3, CCNE2, AOAH, LDHD, RAB7B, TMOD1, POLR2L, SF3A3, DCANP1, SLAMF7, PRCP, SPOCK3, OAT, TDRD9, DNAJB5, P2RY6, GFI1B, UPK3A, TUBB6, GPR158, EMP1, TUBB4B, NEFH, ENTPD7, DDTL, MTURN, DNM3, LRRC26, FCAR, TMED9, SCUBE1, TNNC1, ADM, CLEC2L, NAIP, ANXA2, CCDC73, FOXRED2, VWA5A, HSD3B7, GLMP, CNPY4, ADAP2, SNX9, SERPINB2, STAP2, CFD, VCAN, BPI, SCD5, RIPOR2, E2F7, GPR20, CD68, TENT5C, HSPA4L, SLAMF8, NPC2, PRG2, GAS2L1, CXCL16, ACSM3, CCDC78, LHX2, HLA-DOA, PIWIL4, MYDGF, CAMKV, EPX, COL14A1, MEGF6, FAM111B, PRPF4, CLEC12A, TCIRG1, BIK, DBNL, ANXA8L1, IL10RA, HYAL3, ADAMTS18, SPR, POMGNT2, AP1S3, MCEMP1, DCBLD2, BLVRA, RCN3, NUTF2, MCM4, SLC44A1, ATP6V1C2, LIG1, NME1, SLC29A1, MPEG1, TMEM92, TIMM21, KPNA2
